Gene lists read by software from the paper's tables and supplementary files (Rummagene). Names were converted to human gene symbols, whatever the organism studied; row order is not kept.

Genes (13): ACP2, AGO1, AQP4, LDHB, MAPK10, MDH1, MPZ, MTCH2, OPRK1, OPRL1, SACM1L, VDR, VEGFA
Column: gky1234.nxml--Unnamed_0
Caption: The details of SCR curation in human are shown in Table **4**  SCR curation in humanGeneACP2AGO1AQP4LDHBMAPK10MDH1MPZMTCH2OPRK1OPRL1SACM1LVEGFAVDR

Paper: PMC6344875
